Paper: PMC5673892 (part 1 of 2)
Source: Rummagene, which extracts columns of genes from supplementary tables. Genes are given as human symbols even where the study used another organism, and not in the table's order.

Column: 41467_2017_1118_MOESM9_ESM.xlsx-Sheet1-promoter_segments
Caption: frequent and recurrent hypermethylation at 44,193 CpG sites in cohort 1 (Fig. 2c) and 2**6**  Supplementary Data 6
Genes (102): ADCY4 ADGRL4 ANKRD60 APCDD1L ASCL2 B3GALT4 BHMT2 CCDC81 CD40 CDO1 CWH43 DBX1 DLEU7 DRD5 DRGX EN1 EOMES EPHX3 ERN2 FBXO39 FERD3L FOXD2 FOXI2 GCM2 GHSR GPR26 GYPC HOATZ HOXA11 HOXA4 HOXD10 HOXD12 HOXD3 HOXD8 HOXD9 IFT38 IKZF1 IRX1 ISL2 LEP LHX5 MARVELD1 MSX1 NETO1 NKX1-1 NKX2-4 NKX2-6 NPLOC4 NPTX2 OTP OTX2 PAX3 PAX9 PCDHA8 PCDHGA11 PCDHGA12 PCDHGA4 PCDHGA5 PCDHGB3 PCDHGB4 PCDHGB6 PCDHGB7 PCDHGC4 PFN3 PRAC1 PRAC2 PRDM13 PRKCB RASGRF2 SALL3 SATB2 SFRP1 SKOR2 SLC4A10 SLC6A3 SNRPF SOX1 SOX14 SOX17 SP9 SPAG6 SST SSTR4 TBX15 TBX18 TBX20 TBX4 TBX5 TCF15 TLX3 TMEM132D TRH TWIST1 VAMP5 VAX1 ZFP42 ZIC5 ZNF154 ZNF208 ZNF729 ZPBP2 ZSCAN18

Column: 41467_2017_1118_MOESM14_ESM.xlsx-primer_sequences_qPCR-gene
Caption: as source, catalogue and lot numbers, concentrations etc., is listed in Supplementary Data File **11**  Supplementary Data 11
Genes (6): ACTB ALB APC ARID1A CDKN2A ID3

Column: 41467_2017_1118_MOESM14_ESM.xlsx-primer_sequences_MassARRAY-Gene
Caption: as source, catalogue and lot numbers, concentrations etc., is listed in Supplementary Data File **11**  Supplementary Data 11
Genes (9): CDKN2A PCDHA9 PCDHAC1 PCDHAC2 PCDHB15 PCDHB16 PCDHGA12 PCDHGB7 PCDHGC3

Column: 41467_2017_1118_MOESM14_ESM.xlsx-antibodies_for_IHC-Name
Caption: as source, catalogue and lot numbers, concentrations etc., is listed in Supplementary Data File **11**  Supplementary Data 11
Genes (5): APC ARID1A ID3 JAK1 SOX2

Column: 41467_2017_1118_MOESM10_ESM.xlsx-cohort1_deleted-9p21_3
Caption: 1q42. Localized highly recurrent deletions in 9p21.3, 16p13.3, and 18q21.2 loci and amplifications in **7**  Supplementary Data 7
Genes (12): CDKN2A CDKN2B DMRTA1 ELAVL2 IFNA1 IFNA13 IFNA2 IFNA6 IFNA8 IFNE MTAP TUSC1

Column: 41467_2017_1118_MOESM10_ESM.xlsx-cohort1_deleted-11q24_3
Caption: 1q42. Localized highly recurrent deletions in 9p21.3, 16p13.3, and 18q21.2 loci and amplifications in **7**  Supplementary Data 7
Genes (5): ADAMTS15 ADAMTS8 NTM OPCML SNX19

Column: 41467_2017_1118_MOESM10_ESM.xlsx-cohort1_deleted-4q35_2
Caption: 1q42. Localized highly recurrent deletions in 9p21.3, 16p13.3, and 18q21.2 loci and amplifications in **7**  Supplementary Data 7
Genes (93): AADAT ACSL1 ADAM29 AGA ANKRD37 ANXA10 ASB5 C4orf46 CASP3 CBR4 CCDC110 CDKN2AIP CENPU CEP44 CFAP96 CFAP97 CLCN3 CLDN22 CLDN24 CPE CYP4V2 DCTD DDX60 DDX60L ENPP6 ETFDH F11 FAM149A FAT1 FBXO8 FNIP2 FSTL5 GALNT7 GALNTL6 GASK1B GK3 GLRA3 GLRB GPM6A GRIA2 HAND2 HELT HMGB2 HPF1 HPGD ING2 IRF2 KLHL2 KLKB1 LRP2BP MFAP3L MSMO1 MTNR1A NAF1 NEIL3 NEK1 NPY1R NPY5R PALLD PDGFC PDLIM3 PPID PRIMPOL RAPGEF2 RWDD4 RXFP1 SAP30 SCRG1 SH3RF1 SLC25A4 SNX25 SORBS2 SPATA4 SPCS3 SPMIP2 SPOCK3 STOX2 TKTL2 TLL1 TLR3 TMA16 TMEM144 TMEM192 TRAPPC11 TRIM60 TRIM61 TRIML1 TRIML2 UFSP2 VEGFC WDR17 WWC2 ZFP42

Column: 41467_2017_1118_MOESM10_ESM.xlsx-cohort1_deleted-18q21_2
Caption: 1q42. Localized highly recurrent deletions in 9p21.3, 16p13.3, and 18q21.2 loci and amplifications in **7**  Supplementary Data 7
Genes (5): DCC ELAC1 ME2 MEX3C SMAD4

Column: 41467_2017_1118_MOESM10_ESM.xlsx-cohort1_deleted-16q23_1
Caption: 1q42. Localized highly recurrent deletions in 9p21.3, 16p13.3, and 18q21.2 loci and amplifications in **7**  Supplementary Data 7
Genes (146): ACSF3 ADAD2 ADAMTS18 ADAT1 ANKRD11 AP1G1 APRT ATMIN ATP2C2 ATXN1L BANP BCAR1 BCO1 C16orf46 C16orf95 CA5A CALB2 CBFA2T3 CDH13 CDH15 CDK10 CDT1 CDYL2 CENPN CFDP1 CHMP1A CHST4 CHST5 CHST6 CIBAR2 CLEC18B CLEC3A CLMB CMC2 CMIP CNTNAP4 COTL1 COX4I1 CPNE7 CRISPLD2 CTRB1 CTRB2 CTU2 CYBA DBNDD1 DEF8 DHODH DHX38 DNAAF1 DPEP1 DRC4 DYNLRB2 EMC8 FA2H FANCA FBXO31 FOXC2 FOXF1 FOXL1 GABARAPL2 GALNS GAN GCSH GINS2 GLG1 GSE1 HP HPR HSBP1 HSD17B2 HSDL1 IL17C IRF8 IST1 JPH3 KARS1 KCNG4 KIAA0513 KLHDC4 KLHL36 LDHD MAF MAP1LC3B MARVELD3 MBTPS1 MC1R MEAK7 MLKL MLYCD MON1B MPHOSPH6 MTHFSD MVD NECAB2 NUDT7 OSGIN1 PABPN1L PHLPP2 PIEZO1 PKD1L2 PKD1L3 PLCG2 PMFBP1 PRDM7 PSMD7 RFWD3 RNF166 RPL13 SDR42E1 SLC22A31 SLC38A8 SLC7A5 SNAI3 SPATA2L SPATA33 SPG7 SPIRE2 SYCE1L TAF1C TAT TCF25 TERF2IP TMEM170A TMEM231 TRAPPC2L TUBB3 TXNL4B USP10 VAT1L VPS9D1 WDR59 WFDC1 WWOX ZC3H18 ZCCHC14 ZDHHC7 ZFHX3 ZFP1 ZFPM1 ZNF19 ZNF23 ZNF276 ZNF469 ZNF778 ZNF821 ZNRF1

Column: 41467_2017_1118_MOESM10_ESM.xlsx-cohort1_deleted-4q25
Caption: 1q42. Localized highly recurrent deletions in 9p21.3, 16p13.3, and 18q21.2 loci and amplifications in **7**  Supplementary Data 7
Genes (132): ABHD18 ADAD1 ADH1A ADH1B ADH1C ADH4 ADH5 ADH6 ADH7 AFG2A AIMP1 ALPK1 ANK2 ANKRD50 ANXA5 AP1AR ARHGEF38 ARLN ARSJ ATOH1 BANK1 BBS12 BBS7 BDH2 BLTP1 BMPR1B C4orf17 C4orf33 CAMK2D CASP6 CCNA2 CENPE CFI CISD2 COL25A1 CXXC4 CYP2U1 DAPP1 DDIT4L DKK2 DNAJB14 EGF EIF4E ELOVL6 EMCN ENPEP ETNPPL EXOSC9 FABP2 FAM241A FAT4 FGF2 GAR1 GRID2 GSTCD H2AZ1 HADH HPGDS HSPA4L IL2 IL21 INTS12 INTU JADE1 LAMTOR3 LARP1B LARP7 LEF1 LRIT3 MAD2L1 MANBA MCUB METAP1 METTL14 MFSD8 MTTP MYOZ2 NDNF NDST3 NDST4 NEUROG2 NFKB1 NPNT NUDT6 OSTC PABPC4L PAPSS1 PCDH10 PCDH18 PDE5A PDHA2 PDLIM5 PGRMC2 PITX2 PLA2G12A PLK4 PPA2 PPP3CA PRDM5 PRSS12 QRFPR RAP1GDS1 RPL34 RRH SCLT1 SEC24B SEC24D SGMS2 SLC25A31 SLC39A8 SLC7A11 SLC9B1 SLC9B2 SMARCAD1 SMIM43 SPRY1 STPG2 SYNPO2 TACR3 TBCK TET2 TIFA TNIP3 TRAM1L1 TRMT10A TRPC3 TSPAN5 UBE2D3 UGT8 UNC5C USP53 ZGRF1

Column: 41467_2017_1118_MOESM10_ESM.xlsx-cohort1_deleted-1p36_31
Caption: 1q42. Localized highly recurrent deletions in 9p21.3, 16p13.3, and 18q21.2 loci and amplifications in **7**  Supplementary Data 7
Genes (902): AADACL3 AADACL4 ABCA4 ABCD3 ACADM ACAP3 ACOT11 ACOT7 ACTL8 ACTRT2 ADGRB2 ADGRL2 ADGRL4 ADPRS AGBL4 AGL AGMAT AGO1 AGO3 AGO4 AGRN AGTRAP AHDC1 AIRIM AJAP1 AK2 AK4 AK5 AKIRIN1 AKNAD1 AKR1A1 AKR7A2 AKR7A3 AKR7L ALDH4A1 ALG14 ALG6 ALPL AMY1A AMY1B AMY1C AMY2A AMY2B ANGPTL3 ANGPTL7 ANKRD13C ANKRD65 ARHGAP29 ARHGEF10L ARHGEF16 ARHGEF19 ARID1A ARMH1 ARTN ASAP3 ASB17 ATAD3A ATAD3B ATAD3C ATG4C ATP13A2 ATP5IF1 ATP6V0B ATPAF1 AUNIP AURKAIP1 B3GALT6 B4GALT2 BARHL2 BCAR3 BCL10 BEND5 BEST4 BMP8A BMP8B BRDT BSDC1 BSND BTBD19 BTBD8 BTF3L4 C1QA C1QB C1QC C1QTNF12 C1orf122 C1orf141 C1orf146 C1orf159 C1orf174 C1orf185 C1orf210 C1orf216 C1orf50 C1orf52 C1orf87 C1orf94 C8A C8B CA6 CACHD1 CALML6 CAMK2N1 CAMTA1 CAP1 CAPZB CASP9 CASZ1 CATSPER4 CC2D1B CCDC163 CCDC17 CCDC18 CCDC24 CCDC27 CCDC28B CCDC30 CCN1 CCNL2 CD164L2 CD52 CDA CDC14A CDC20 CDC42 CDC7 CDCA8 CDCP2 CDK11A CDK11B CDKN2C CELA2A CELA2B CELA3A CELA3B CENPS-CORT CEP104 CEP85 CFAP107 CFAP144 CFAP57 CFAP74 CHD5 CIMAP2 CIROZ CITED4 CLCA1 CLCA2 CLCA4 CLCC1 CLCN6 CLCNKA CLCNKB CLDN19 CLIC4 CLSPN CLSTN1 CMPK1 CNKSR1 CNN3 CNR2 COA7 COL11A1 COL16A1 COL24A1 COL8A2 COL9A2 CORT CPLANE2 CPT2 CPTP CROCC CRYBG2 CRYZ CSF3R CSMD2 CTBS CTH CTNNBIP1 CTPS1 CTRC CYB5R5 CYP2J2 CYP4A11 CYP4A22 CYP4B1 CYP4X1 CYP4Z1 CZIB DAB1 DBT DCDC2B DDAH1 DDI2 DDOST DEPDC1 DFFA DFFB DHCR24 DHDDS DHRS3 DIO1 DIPK1A DIRAS3 DISP3 DLGAP3 DMAP1 DMBX1 DMRTA2 DMRTB1 DNAI3 DNAI4 DNAJB4 DNAJC11 DNAJC16 DNAJC6 DNAJC8 DNALI1 DNASE2B DNTTIP2 DOCK7 DPH2 DPH5 DPYD DR1 DRAXIN DVL1 DYNLT4 DYNLT5 E2F2 EBNA1BP2 ECE1 ECHDC2 EDN2 EEIG2 EFCAB14 EFCAB7 EFHD2 EIF2B3 EIF3I EIF4G3 ELAVL4 ELOA ELOVL1 EMC1 ENO1 EPB41 EPHA10 EPHA2 EPHA8 EPHB2 EPHX4 EPS15 ERI3 ERICH3 ERMAP ERRFI1 ESPN EVA1B EVI5 EXO5 EXOSC10 EXTL1 EXTL2 EYA3 F3 FAAH FAAP20 FABP3 FAF1 FAM110D FAM131C FAM151A FAM167B FAM43B FAM76A FBLIM1 FBXO2 FBXO42 FBXO44 FBXO6 FCN3 FGGY FGR FHAD1 FHL3 FNBP1L FNDC10 FNDC5 FNDC7 FOXD2 FOXD3 FOXE3 FOXJ3 FPGT FPGT-TNNI3K FRRS1 FUBP1 FUCA1 FYB2 GABRD GADD45A GALE GBP1 GBP2 GBP3 GBP4 GBP5 GBP6 GBP7 GCLM GFI1 GIPC2 GJA4 GJA9 GJB3 GJB4 GJB5 GLIS1 GLMN GMEB1 GNB1 GNG12 GNG5 GNL2 GPATCH3 GPBP1L1 GPN2 GPR153 GPR157 GPR3 GPR88 GPSM2 GPX7 GRHL3 GRIK3 GTF2B GUCA2A GUCA2B H6PD HCRTR1 HDAC1 HECTD3 HENMT1 HES2 HES3 HES4 HES5 HEYL HFM1 HIVEP3 HMGB4 HMGCL HMGN2 HNRNPCL1 HNRNPR HOOK1 HP1BP3 HPCA HPCAL4 HPDL HS2ST1 HSPB7 HSPG2 HTR1D HTR6 HYI ICMT ID3 IFFO2 IFI44 IFI44L IFI6 IFNLR1 IFT25 IGSF21 IL12RB2 IL22RA1 IL23R INPP5B INSL5 INTS11 IPO13 IQCC ISG15 ITGB3BP JAK1 JUN KANK4 KAZN KCNAB2 KCNQ4 KDF1 KDM1A KDM4A KHDRBS1 KIAA0319L KIAA2013 KIF17 KIF1B KIF2C KLF17 KLHDC7A KLHL17 KLHL21 KLHL27 KNCN KPNA6 KTI12 KYAT3 L1TD1 LAPTM5 LCK LDLRAD1 LDLRAD2 LDLRAP1 LEPR LEPROT LHX8 LIN28A LMO4 LPAR3 LRP8 LRRC38 LRRC39 LRRC40 LRRC41 LRRC42 LRRC47 LRRC7 LRRC8B LRRC8C LRRC8D LRRIQ3 LSM10 LURAP1 LUZP1 LYPLA2 LZIC MACF1 MACO1 MAD2L2 MAGOH MAN1C1 MANEAL MAP3K6 MAP7D1 MARCKSL1 MASP2 MAST2 MATN1 MCOLN2 MCOLN3 MEAF6 MECR MED18 MED8 MEGF6 MFAP2 MFN2 MFSD2A MIB2 MICOS10 MICOS10-NBL1 MIER1 MIGA1 MIIP MKNK1 MMACHC MMEL1 MMP23B MNMIP1 MOB3C MORN1 MPL MROH7 MRPL20 MRPL37 MRPS15 MRTO4 MSH4 MTF1 MTF2 MTFR1L MTHFR MTOR MUL1 MUTYH MXRA8 MYCBP MYCL MYOM3 MYSM1 NADK NASP NBL1 NBPF1 NBPF3 NBPF4 NBPF6 NCDN NCMAP NDC1 NDUFS5 NECAP2 NEGR1 NEXN NFIA NFYC NHSL3 NIPAL3 NKAIN1 NMNAT1 NOC2L NOL9 NPHP4 NPPA NPPB NR0B2 NRDC NSUN4 NT5C1A NTNG1 NUDC ODF2L OLFM3 OMA1 OPRD1 OR4F16 OR4F29 OR4F3 OR4F5 ORC1 OSBPL9 OSCP1 OTUD3 OXCT2 P3H1 PABPC4 PADI1 PADI2 PADI3 PADI4 PADI6 PAFAH2 PALMD PANK4 PAQR7 PARK7 PARS2 PATJ PAX7 PCSK9 PDE4B PDIK1L PDPN PDZK1IP1 PEF1 PER3 PERM1 PEX10 PEX14 PGD PGM1 PHACTR4 PHC2 PHF13 PIGK PIGV PIK3CD PIK3R3 PINK1 PITHD1 PKN2 PLA2G2A PLA2G2C PLA2G2D PLA2G2E PLA2G2F PLA2G5 PLCH2 PLEKHG5 PLEKHM2 PLEKHN1 PLK3 PLOD1 PLPP3 PLPPR4 PLPPR5 PNRC2 PODN POMGNT1 POU3F1 PPCS PPIE PPIH PPP1R8 PPT1 PRAMEF1 PRAMEF10 PRAMEF11 PRAMEF12 PRAMEF13 PRAMEF14 PRAMEF15 PRAMEF17 PRAMEF18 PRAMEF19 PRAMEF2 PRAMEF20 PRAMEF22 PRAMEF4 PRAMEF5 PRAMEF6 PRAMEF7 PRAMEF8 PRAMEF9 PRDM16 PRDM2 PRDX1 PRKAA2 PRKACB PRKCZ PRMT6 PRPF38A PRPF38B PRXL2B PSMB2 PTAFR PTBP2 PTCH2 PTGER3 PTGFR PTP4A2 PTPRF PTPRU PUM1 PUSL1 RAB3B RAB42 RABGGTB RAD54L RAP1GAP RAVER2 RBBP4 RBMXL1 RBP7 RCAN3 RCC1 RCC2 RER1 RERE RHBDL2 RHCE RHD RIMKLA RIMS3 RLF RNF11 RNF186 RNF19B RNF207 RNF220 RNF223 RNPC3 ROR1 RPA2 RPAP2 RPE65 RPF1 RPL11 RPL22 RPL5 RPS6KA1 RPS8 RRAGC RSPO1 RSRP1 RTCA RUNX3 RWDD3 S100PBP S1PR1 SAMD11 SAMD13 SASS6 SCMH1 SCNN1D SCP2 SDC3 SDF4 SDHB SELENON SERBP1 SERINC2 SESN2 SF3A3 SFN SFPQ SGIP1 SH2D5 SH3BGRL3 SH3GLB1 SHISAL2A SKI SLC1A7 SLC25A24 SLC25A33 SLC25A34 SLC2A1 SLC2A5 SLC2A7 SLC30A2 SLC30A7 SLC35A3 SLC35D1 SLC35E2B SLC44A3 SLC44A5 SLC45A1 SLC5A9 SLC66A1 SLC6A9 SLC71A1 SLC9A1 SLFNL1 SMAP2 SMIM12 SMPDL3B SNIP1 SNRNP40 SNX7 SPATA21 SPATA6 SPEN SPOCD1 SPSB1 SRARP SRM SRRM1 SRSF10 SRSF11 SRSF4 SSBP3 SSU72 SSX2IP ST3GAL3 ST6GALNAC3 ST6GALNAC5 STIL STK40 STMN1 STPG1 STX12 STXBP3 SVBP SYDE2 SYF2 SYNC SYTL1 SZRD1 SZT2 TACSTD2 TAF12 TAL1 TARDBP TAS1R1 TAS1R2 TAS1R3 TCEA3 TCEANC2 TEKT2 TENT5B TESK2 TEX38 TFAP2E TGFBR3 THAP3 THEMIS2 THRAP3 TIE1 TINAGL1 TLCD4 TLCD4-RWDD3 TM2D1 TMCO2 TMCO4 TMED5 TMEM125 TMEM200B TMEM201 TMEM222 TMEM234 TMEM240 TMEM278 TMEM35B TMEM39B TMEM50A TMEM51 TMEM52 TMEM53 TMEM54 TMEM59 TMEM61 TMEM69 TMEM82 TNFRSF14 TNFRSF18 TNFRSF1B TNFRSF25 TNFRSF4 TNFRSF8 TNFRSF9 TNNI3K TOE1 TP73 TPRG1L TRAPPC3 TRIM62 TRIM63 TRIT1 TRMT13 TRNAU1AP TRNP1 TSLIG1 TSPAN1 TSSK3 TTC22 TTC34 TTC39A TTC4 TTLL10 TTLL7 TUT4 TXLNA TXNDC12 TYW3 UBE2J2 UBE2U UBE4B UBIAD1 UBR4 UBXN10 UBXN11 UQCRH UQCRHL UROD USP1 USP24 USP33 USP48 UTP11 UTS2 VAMP3 VAV3 VCAM1 VPS13D VWA1 VWA5B1 WASF2 WDR47 WDTC1 WLS WNT4 WRAP73 XKR8 YARS1 YBX1 YIPF1 YRDC YTHDF2 ZBTB17 ZBTB40 ZBTB48 ZBTB8A ZBTB8B ZC3H12A ZCCHC17 ZDHHC18 ZFP69 ZFP69B ZFYVE9 ZMPSTE24 ZMYM1 ZMYM4 ZMYM6 ZMYND12 ZNF326 ZNF362 ZNF436 ZNF593 ZNF644 ZNF683 ZNF684 ZNF691 ZNHIT6 ZRANB2 ZSCAN20 ZSWIM5 ZYG11A ZYG11B ZZZ3

Column: 41467_2017_1118_MOESM10_ESM.xlsx-cohort1_deleted-5q13_2
Caption: 1q42. Localized highly recurrent deletions in 9p21.3, 16p13.3, and 18q21.2 loci and amplifications in **7**  Supplementary Data 7
Genes (291): ACOT12 ACSL6 ADAMTS19 ADGRV1 AFF4 AGGF1 ALDH7A1 ANKRA2 ANKRD31 ANKRD34B AP3B1 AP3S1 APC ARB2A ARHGEF28 ARRDC3 ARSB ARSK ATG10 ATG12 BDP1 BHMT BHMT2 BRD8 BTF3 C5orf15 C5orf24 C5orf63 CAMK4 CAMLG CARTPT CAST CATSPER3 CCDC112 CCDC125 CCNB1 CCNH CCNI2 CDC23 CDC25C CDC42SE2 CDK7 CDKL3 CDO1 CENPH CEP120 CERT1 CETN3 CHD1 CHSY3 CKMT2 CMYA5 COMMD10 COX7C CRHBP CSF2 CSNK1G3 CTNNA1 CTXN3 CXCL14 DCANP1 DCP2 DDX46 DHFR DMGDH DMXL1 DNAJC18 DTWD2 ECSCR EDIL3 EFNA5 EGR1 ELL2 ENC1 EPB41L4A ERAP1 ERAP2 ETF1 F2R F2RL1 F2RL2 FAM13B FAM151B FAM169A FAM170A FAM174A FAM53C FAM81B FBN2 FBXL17 FCHO2 FEM1C FER FNIP1 FOXD1 FSTL4 FTMT GCNT4 GDF9 GFM2 GFRA3 GIN1 GLRX GPR150 GRAMD2B GTF2H2 GTF2H2C GTF2H2C_2 HAPLN1 HEXB HINT1 HMGCR HNRNPA0 HOMER1 HSD17B4 HSPA4 HSPA9 IL13 IL3 IL4 IL5 IL9 IQGAP2 IRF1 ISOC1 JADE2 JMY KCNN2 KDM3B KGD4 KIAA0825 KIF20A KIF3A KLHL3 LEAP2 LECT2 LHFPL2 LIX1 LMNB1 LNPEP LOX LRRTM2 LVRN LYRM7 LYSMD3 MACIR MACROH2A1 MAN2A1 MAP1B MARVELD2 MATR3 MBLAC2 MCC MCCC2 MCTP1 MEF2C MEGF10 MRPS27 MSH3 MTX3 MYOT MZB1 NAIP NEUROG1 NME5 NR2F1 NREP NSA2 NUDT12 OCLN OTP P4HA2 PAIP2 PAM PCBD2 PCSK1 PDE8B PDLIM4 PGGT1B PHAX PIK3R1 PITX1 PJA2 PKD2L2 POC5 POLK POLR3G POU5F2 PPIC PPIP5K2 PPP2CA PRDM6 PROB1 PRR16 PRRC1 PTCD2 RAD17 RAD50 RAPGEF6 RASA1 RASGRF2 REEP2 REEP5 RFESD RGMB RHOBTB3 RIOK2 RPS23 S100Z SAR1B SCAMP1 SEC24A SEMA6A SERF1A SERF1B SERINC5 SHROOM1 SIL1 SKIC3 SKP1 SLC12A2 SLC22A4 SLC22A5 SLC23A1 SLC25A46 SLC25A48 SLC27A6 SLC30A5 SLCO4C1 SLCO6A1 SLF1 SMAD5 SMN1 SMN2 SNCAIP SNX2 SNX24 SOWAHA SPATA24 SPATA9 SPMIP10 SPOCK1 SPZ1 SRFBP1 SRP19 SSBP2 ST8SIA4 STARD4 STING1 SV2C TAF9 TBCA TCF7 TENT2 TGFBI THBS4 TICAM2 TIFAB TMED7 TMED7-TICAM2 TMEM161B TMEM167A TMEM171 TMEM174 TMEM232 TNFAIP8 TNPO1 TRIM36 TRPC7 TSLP TSSK1B TXNDC15 UBE2B UBE2D2 UQCRQ UTP15 VCAN VDAC1 WDR36 WDR41 WNT8A XRCC4 XTBD1 YTHDC2 ZBED3 ZCCHC10 ZCCHC9 ZFYVE16 ZNF366 ZNF474 ZNF608

Column: 41467_2017_1118_MOESM10_ESM.xlsx-cohort1_deleted-8p23_3
Caption: 1q42. Localized highly recurrent deletions in 9p21.3, 16p13.3, and 18q21.2 loci and amplifications in **7**  Supplementary Data 7
Genes (241): ADAM18 ADAM2 ADAM28 ADAM32 ADAM7 ADAM9 ADAMDEC1 ADGRA2 ADRA1A ADRB3 AGPAT5 ANGPT2 ANK1 AP3M2 ARHGEF10 ASAH1 ASH2L ATP6V1B2 BAG4 BIN3 BLK BMP1 BNIP3L BRF2 C8orf48 C8orf58 C8orf74 CCAR2 CCDC25 CDCA2 CHMP7 CHRNA2 CLDN23 CLN8 CLU CNOT7 CSGALNACT1 CSMD1 CTSB DCTN6 DDHD2 DEFA1 DEFA1B DEFA3 DEFA4 DEFA5 DEFA6 DEFB1 DEFB103A DEFB103B DEFB104A DEFB104B DEFB105A DEFB105B DEFB106A DEFB106B DEFB107A DEFB107B DEFB109B DEFB130A DEFB134 DEFB135 DEFB136 DEFB4A DEFB4B DKK4 DLC1 DLGAP2 DMTN DOCK5 DOK2 DPYSL2 DUSP26 DUSP4 EBF2 EGR3 EIF4EBP1 ELP3 ENTPD4 EPHX2 ERI1 ERICH1 ERLIN2 ESCO2 EXTL3 FAM167A FAM86B1 FAM86B2 FAM90A10 FAM90A14 FAM90A18 FAM90A19 FAM90A7 FAM90A8 FAM90A9 FBXO16 FBXO25 FDFT1 FGF17 FGF20 FGFR1 FGL1 FHIP2B FZD3 GATA4 GFRA2 GINS4 GNRH1 GOLGA7 GOT1L1 GPAT4 GSR GTF2E2 HMBOX1 HR HTRA4 IDO1 IDO2 IKBKB INTS10 INTS9 KAT6A KBTBD11 KCNU1 KCTD9 KIF13B LEPROTL1 LETM2 LGI3 LONRF1 LOXL2 LPL LSM1 LZTS1 MAK16 MBOAT4 MCPH1 MFHAS1 MICU3 MSR1 MSRA MTMR7 MTMR9 MTUS1 MYOM2 NAT1 NAT2 NEFL NEFM NEIL2 NKX2-6 NKX3-1 NKX6-3 NPM2 NRG1 NSD3 NUDT18 NUGGC OR4F21 PBK PCM1 PDGFRL PDLIM2 PEBP4 PHYHIP PINX1 PIWIL2 PLAT PLEKHA2 PLPBP PLPP5 PNMA2 PNOC POFUT3 POLB POLR3D PPP1R3B PPP2CB PPP2R2A PPP3CC PRAG1 PRSS55 PSD3 PTK2B PURG R3HCC1 RAB11FIP1 RBPMS REEP4 RHOBTB2 RNF122 RP1L1 SARAF SCARA3 SCARA5 SFRP1 SFTPC SGCZ SH2D4A SLC18A1 SLC25A37 SLC35G5 SLC39A14 SLC7A2 SORBS3 SOX7 SPAG11A SPAG11B STAR STC1 STMN4 TACC1 TCIM TDRP TEX15 TM2D2 TNFRSF10A TNFRSF10B TNFRSF10C TNFRSF10D TNKS TRIM35 TRMT9B TTI2 TUSC3 UBXN8 UNC5D USP17L2 VDAC3 VPS37A WRN XKR5 XKR6 XPO7 ZDHHC2 ZMAT4 ZNF395 ZNF596 ZNF703 ZNF705D ZNF705G

Column: 41467_2017_1118_MOESM10_ESM.xlsx-cohort1_amplified-5q35_1; 41467_2017_1118_MOESM10_ESM.xlsx-cohort2_amplified-5q35_1
Caption: 1q42. Localized highly recurrent deletions in 9p21.3, 16p13.3, and 18q21.2 loci and amplifications in **7**  Supplementary Data 7
Genes (5): GABRP KCNIP1 NPM1 RANBP17 TLX3

Column: 41467_2017_1118_MOESM10_ESM.xlsx-cohort1_amplified-1q41; 41467_2017_1118_MOESM10_ESM.xlsx-cohort2_amplified-1q41
Caption: 1q42. Localized highly recurrent deletions in 9p21.3, 16p13.3, and 18q21.2 loci and amplifications in **7**  Supplementary Data 7
Genes (33): AIDA BPNT1 BROX C1orf115 CAPN2 CAPN8 CCDC185 DEGS1 DISP1 DUSP10 EPRS1 ESRRG FAM177B FBXO28 GPATCH2 HHIPL2 HLX IARS2 KCTD3 LYPLAL1 MARK1 MIA3 NVL RAB3GAP2 RRP15 SLC30A10 SPATA17 SUSD4 TAF1A TGFB2 TLR5 TP53BP2 USH2A

Column: 41467_2017_1118_MOESM10_ESM.xlsx-cohort1_amplified-2q31_1; 41467_2017_1118_MOESM10_ESM.xlsx-cohort2_amplified-2q31_1
Caption: 1q42. Localized highly recurrent deletions in 9p21.3, 16p13.3, and 18q21.2 loci and amplifications in **7**  Supplementary Data 7
Genes (8): EVX2 HOXD10 HOXD11 HOXD12 HOXD13 HOXD4 HOXD8 HOXD9

Column: 41467_2017_1118_MOESM10_ESM.xlsx-cohort1_amplified-1q42_13; 41467_2017_1118_MOESM10_ESM.xlsx-cohort2_amplified-1q42_13
Caption: 1q42. Localized highly recurrent deletions in 9p21.3, 16p13.3, and 18q21.2 loci and amplifications in **7**  Supplementary Data 7
Genes (208): ABCB10 ACBD3 ACTA1 ACTN2 ADSS2 AGT AHCTF1 AIDA AKT3 ARF1 ARID4B ARV1 B3GALNT2 BPNT1 BROX C1orf115 C1orf198 C1orf35 CAPN2 CAPN8 CAPN9 CATSPERE CCDC185 CCSAP CDC42BPA CEP170 CHML CHRM3 CNIH3 CNIH4 CNST COA6 COG2 COQ8A COX20 DEGS1 DESI2 DISC1 DISP1 DNAH14 DRC8 DUSP10 EDARADD EGLN1 ENAH EPHX1 EPRS1 ERO1B ESRRG EXO1 EXOC8 FAM177B FAM89A FBXO28 FH FMN2 FSAF1 GALNT2 GCSAML GGPS1 GJC2 GNG4 GNPAT GPATCH2 GPR137B GREM2 GUK1 H2AC25 H2BC26 H3-3A H3-4 HEATR1 HHIPL2 HLX HNRNPU IARS2 IBA57 IRF2BP2 ITPKB JMJD4 KCNK1 KCNK2 KCTD3 KIF26B KMO LBR LEFTY1 LEFTY2 LGALS8 LIN9 LYPLAL1 LYST MAP10 MAP1LC3C MARK1 MIA3 MIXL1 MRPL55 MTR NID1 NLRP3 NTPCR NUP133 NVL OBSCN OPN3 OR11L1 OR13G1 OR14A16 OR14C36 OR14I1 OR1C1 OR2AK2 OR2B11 OR2C3 OR2G2 OR2G3 OR2G6 OR2L13 OR2L2 OR2L3 OR2L8 OR2M2 OR2M3 OR2M4 OR2M5 OR2M7 OR2T1 OR2T10 OR2T11 OR2T12 OR2T2 OR2T27 OR2T29 OR2T3 OR2T33 OR2T34 OR2T35 OR2T4 OR2T5 OR2T6 OR2T8 OR2W3 OR6F1 PARP1 PCNX2 PGBD2 PGBD5 PLD5 PRSS38 PSEN2 PYCR2 RAB3GAP2 RAB4A RBM34 RGS7 RHOU RNF187 RRP15 RYR2 SCCPDH SDCCAG8 SDE2 SH3BP5L SIPA1L2 SLC30A10 SLC35F3 SMYD3 SNAP47 SPATA17 SPMIP3 SPRTN SRP9 STUM SUSD4 TAF1A TAF5L TARBP1 TBCE TFB2M TGFB2 TLR5 TMEM63A TOMM20 TP53BP2 TRIM11 TRIM17 TRIM58 TRIM67 TSNAX TTC13 URB2 USH2A VN1R5 WDR26 WDR64 WNT3A WNT9A ZBTB18 ZNF124 ZNF496 ZNF669 ZNF670 ZNF672 ZNF678 ZNF692 ZNF695 ZP4

Column: 41467_2017_1118_MOESM10_ESM.xlsx-cohort1_amplified-7p22_3; 41467_2017_1118_MOESM10_ESM.xlsx-cohort2_amplified-7p22_3
Caption: 1q42. Localized highly recurrent deletions in 9p21.3, 16p13.3, and 18q21.2 loci and amplifications in **7**  Supplementary Data 7
Genes (131): ABCB5 ACTB ADAP1 AGMO AGR2 AGR3 AHR AIMP2 AMZ1 ANKMY2 AP5Z1 ARL4A BRAT1 BZW2 C1GALT1 CARD11 CBX3 CCDC126 CCZ1 CCZ1B CDCA7L CHLSN CHST12 COL28A1 COX19 COXFA4 CRPPA CYCS CYP2W1 CYTH3 DAGLB DGKB DNAAF5 DNAH11 EIF2AK1 EIF3B ELFN1 ETV1 FAM20C FAM221A FBXL18 FERD3L FOXK1 FSCN1 GET4 GLCCI1 GNA12 GPER1 GPNMB GPR146 GRID2IP GSDME HDAC9 HNRNPA2B1 HYCC1 ICA1 IGF2BP3 IL6 INTS1 INTS15 IQCE ITGB8 KDELR2 KLHL7 LFNG LRRC72 MACC1 MAD1L1 MAFK MALSU1 MEOX2 MICALL2 MIOS MMD2 MRM2 NFE2L3 NPVF NPY NUDT1 NUP42 NXPH1 OCM OSBPL3 PAPOLB PDGFA PHF14 PMS2 POLR1F PRKAR1B PRPS1L1 PSMG3 RAC1 RADIL RAPGEF5 RBAK RBAK-RBAKDN RNF216 RPA3 RSPH10B RSPH10B2 SCIN SDK1 SLC29A4 SNX10 SNX13 SNX8 SOSTDC1 SP4 SP8 SPMIP4 STEAP1B STK31 SUN1 THSD7A TMEM106B TMEM184A TMEM196 TNRC18 TOMM7 TRA2A TSPAN13 TTYH3 TWIST1 UNCX USP42 VWDE WIPI2 ZDHHC4 ZFAND2A ZNF12 ZNF853

Column: 41467_2017_1118_MOESM10_ESM.xlsx-cohort1_amplified-1q21_1; 41467_2017_1118_MOESM10_ESM.xlsx-cohort2_amplified-1q21_1
Caption: 1q42. Localized highly recurrent deletions in 9p21.3, 16p13.3, and 18q21.2 loci and amplifications in **7**  Supplementary Data 7
Genes (12): ACP6 BCL9 CD160 CHD1L FMO5 GJA5 GJA8 GPHRA GPHRB NBPF11 PDZK1 PRKAB2

Column: 41467_2017_1118_MOESM10_ESM.xlsx-cohort1_amplified-5q31_3; 41467_2017_1118_MOESM10_ESM.xlsx-cohort2_amplified-5q31_3
Caption: 1q42. Localized highly recurrent deletions in 9p21.3, 16p13.3, and 18q21.2 loci and amplifications in **7**  Supplementary Data 7
Genes (19): PCDHGA1 PCDHGA10 PCDHGA11 PCDHGA12 PCDHGA2 PCDHGA3 PCDHGA4 PCDHGA5 PCDHGA6 PCDHGA7 PCDHGA8 PCDHGA9 PCDHGB1 PCDHGB2 PCDHGB3 PCDHGB4 PCDHGB5 PCDHGB6 PCDHGB7

Column: 41467_2017_1118_MOESM10_ESM.xlsx-cohort2_deleted-7q31_2
Caption: 1q42. Localized highly recurrent deletions in 9p21.3, 16p13.3, and 18q21.2 loci and amplifications in **7**  Supplementary Data 7
Genes (127): AASS ALKBH4 ANKRD7 ARF5 ARMC10 ASB15 ASZ1 ATP6V1F ATXN7L1 BCAP29 CADPS2 CALU CAPZA2 CAV1 CAV2 CBLL1 CCDC136 CCDC71L CDHR3 CFTR COG5 CPED1 CTTNBP2 CUX1 DLD DNAJB9 DNAJC2 DOCK4 DUS4L EFCAB10 FAM185A FAM3C FBXL13 FEZF1 FLNC FOXP2 FSCN3 GARIN1A GARIN1B GCC1 GPR22 GPR37 GPR85 GRM8 HBP1 HILPDA HYAL4 IFRD1 IMMP2L IMPDH1 ING3 IQUB IRF5 KCND2 KCP KMT2E LAMB1 LAMB4 LEP LHFPL3 LMOD2 LRRC17 LRRC4 LRRN3 LRWD1 LSMEM1 MDFIC MET METTL2B MYL10 NAA38 NAMPT NAPEPLD NDUFA5 NRCAM OPN1SW ORAI2 ORC5 PAX4 PIK3CG PMPCB PNPLA8 POLR2J POLR2J2 POLR2J3 POT1 PPP1R3A PRKAR2B PRKRIP1 PRRT4 PSMC2 PTPRZ1 PUS7 RASA4 RBM28 RELN RINT1 RNF133 RNF148 SAMTOR SH2B2 SLC13A1 SLC26A3 SLC26A4 SLC26A5 SND1 SPAM1 SPDYE2 SPDYE2B SPDYE6 SRPK2 ST7 SYPL1 TAS2R16 TES TFEC THAP5 TMEM168 TMEM229A TNPO3 TSPAN12 UPK3BL1 WASL WNT16 WNT2 ZNF277 ZNF800

Column: 41467_2017_1118_MOESM10_ESM.xlsx-cohort2_deleted-9p22_3
Caption: 1q42. Localized highly recurrent deletions in 9p21.3, 16p13.3, and 18q21.2 loci and amplifications in **7**  Supplementary Data 7
Genes (48): ACER2 ADAMTSL1 BNC2 C9orf72 CAAP1 CDKN2A CDKN2B CNTLN DENND4C DMRTA1 ELAVL2 EQTN FOCAD HACD4 HAUS6 IFNA1 IFNA10 IFNA13 IFNA14 IFNA16 IFNA17 IFNA2 IFNA21 IFNA4 IFNA5 IFNA6 IFNA7 IFNA8 IFNB1 IFNE IFNK IFNW1 IFT74 KLHL9 LINGO2 LRRC19 MLLT3 MOB3B MTAP PLAA PLIN2 RPS6 RRAGA SAXO1 SH3GL2 SLC24A2 TEK TUSC1

Column: 41467_2017_1118_MOESM10_ESM.xlsx-cohort2_deleted-14q23_1
Caption: 1q42. Localized highly recurrent deletions in 9p21.3, 16p13.3, and 18q21.2 loci and amplifications in **7**  Supplementary Data 7
Genes (161): ABCD4 ACOT1 ACOT2 ACOT4 ACOT6 ACTN1 ACYP1 ADAM20 ADAM21 ADCK1 AHSA1 AKAP5 ALDH6A1 ALKBH1 ANGEL1 AREL1 ARG2 ATP6V1D BATF BBOF1 C14orf39 CCDC177 CCDC196 CDC50B CEP128 CHURC1 CHURC1-FNTB CIPC COQ6 COX16 DCAF4 DCAF5 DHRS7 DIO2 DLST DNAL1 DPF3 EIF2B2 EIF2S1 ENTPD5 ERG28 ERH ESR2 ESRRB EXD2 FAM161B FCF1 FLVCR2 FNTB FOS FUT8 GALNT16 GARIN2 GPATCH2L GPHB5 GPHN GPX2 GSTZ1 GTF2A1 HEATR4 HIF1A HSPA2 IFT43 IRF2BPL ISCA2 ISM2 JDP2 KCNH5 LIN52 LRRC74A LTBP2 MAP3K9 MAX MED6 MIDEAS MLH3 MNAT1 MTHFD1 NEK9 NGB NOXRED1 NPC2 NRXN3 NUMB PALS1 PAPLN PCNX1 PCNX4 PGF PIGH PLEK2 PLEKHD1 PLEKHG3 PLEKHH1 PNMA1 POMT2 PPM1A PPP1R36 PPP2R5E PRKCH PROX2 PSEN1 PTGR2 RAB15 RAD51B RBM25 RDH11 RDH12 RGS6 RHOJ RIOX1 RPS6KL1 SAMD15 SEL1L SGPP1 SIPA1L1 SIX1 SIX4 SIX6 SLC10A1 SLC38A6 SLC39A9 SLC8A3 SLIRP SMOC1 SNAPC1 SNW1 SPTB SPTLC2 SRSF5 STON2 SUSD6 SYNDIG1L SYNE2 SYNJ2BP SYNJ2BP-COX16 SYT16 TGFB3 TMED10 TMED8 TMEM229B TMEM63C TRMT5 TSHR TTC9 TTLL5 VASH1 VIPAS39 VRTN VSX2 VTI1B WDR89 YLPM1 ZBTB1 ZBTB25 ZC2HC1C ZDHHC22 ZFP36L1 ZFYVE1 ZFYVE26 ZNF410

Column: 41467_2017_1118_MOESM10_ESM.xlsx-cohort2_deleted-16p13_3
Caption: 1q42. Localized highly recurrent deletions in 9p21.3, 16p13.3, and 18q21.2 loci and amplifications in **7**  Supplementary Data 7
Genes (16): ARHGDIG AXIN1 FAM234A HBA1 HBA2 HBM HBQ1 HBZ LUC7L MPG NPRL3 PDIA2 POLR3K RGS11 RHBDF1 SNRNP25

Column: 41467_2017_1118_MOESM10_ESM.xlsx-cohort2_deleted-1p35_1
Caption: 1q42. Localized highly recurrent deletions in 9p21.3, 16p13.3, and 18q21.2 loci and amplifications in **7**  Supplementary Data 7
Genes (570): ABCA4 ABCD3 ACADM ACOT11 ADGRB2 ADGRL2 ADGRL4 ADPRS AGBL4 AGL AGO1 AGO3 AGO4 AHDC1 AIRIM AK2 AK4 AK5 AKIRIN1 AKR1A1 ALG14 ALG6 ANGPTL3 ANKRD13C ARHGAP29 ARID1A ARMH1 ARTN ASB17 ATG4C ATP5IF1 ATP6V0B ATPAF1 AUNIP B4GALT2 BARHL2 BCAR3 BCL10 BEND5 BEST4 BMP8A BMP8B BRDT BSDC1 BSND BTBD19 BTBD8 BTF3L4 C1orf122 C1orf141 C1orf146 C1orf185 C1orf210 C1orf216 C1orf50 C1orf52 C1orf87 C1orf94 C8A C8B CACHD1 CAP1 CATSPER4 CC2D1B CCDC163 CCDC17 CCDC18 CCDC24 CCDC28B CCDC30 CCN1 CD164L2 CD52 CDC14A CDC20 CDC7 CDCA8 CDCP2 CDKN2C CEP85 CFAP144 CFAP57 CIMAP2 CITED4 CLCA1 CLCA2 CLCA4 CLDN19 CLSPN CMPK1 CNKSR1 CNN3 COA7 COL11A1 COL16A1 COL24A1 COL8A2 COL9A2 CPT2 CRYBG2 CRYZ CSF3R CSMD2 CTBS CTH CTPS1 CYB5R5 CYP2J2 CYP4A11 CYP4A22 CYP4B1 CYP4X1 CYP4Z1 CZIB DAB1 DBT DCDC2B DDAH1 DEPDC1 DHCR24 DHDDS DIO1 DIPK1A DIRAS3 DLGAP3 DMAP1 DMBX1 DMRTA2 DMRTB1 DNAI3 DNAI4 DNAJB4 DNAJC6 DNAJC8 DNALI1 DNASE2B DNTTIP2 DOCK7 DPH2 DPH5 DPYD DR1 DYNLT4 DYNLT5 EBNA1BP2 ECHDC2 EDN2 EFCAB14 EFCAB7 EIF2B3 EIF3I ELAVL4 ELOVL1 EPB41 EPHA10 EPHX4 EPS15 ERI3 ERICH3 ERMAP EVA1B EVI5 EXO5 EXTL1 EXTL2 EYA3 F3 FAAH FABP3 FAF1 FAM110D FAM151A FAM167B FAM76A FCN3 FGGY FGR FHL3 FNBP1L FNDC5 FOXD2 FOXD3 FOXE3 FOXJ3 FPGT FPGT-TNNI3K FRRS1 FUBP1 FYB2 GADD45A GBP1 GBP2 GBP3 GBP4 GBP5 GBP6 GBP7 GCLM GFI1 GIPC2 GJA4 GJA9 GJB3 GJB4 GJB5 GLIS1 GLMN GMEB1 GNG12 GNG5 GNL2 GPATCH3 GPBP1L1 GPN2 GPR3 GPR88 GPX7 GRIK3 GTF2B GUCA2A GUCA2B HCRTR1 HDAC1 HECTD3 HEYL HFM1 HIVEP3 HMGB4 HMGN2 HOOK1 HPCA HPCAL4 HPDL HS2ST1 HYI IFI44 IFI44L IFI6 IFT25 IL12RB2 IL23R INPP5B INSL5 IPO13 IQCC ITGB3BP JAK1 JUN KANK4 KCNQ4 KDF1 KDM4A KHDRBS1 KIAA0319L KIF2C KLF17 KLHL27 KNCN KPNA6 KTI12 KYAT3 L1TD1 LAPTM5 LCK LDLRAD1 LDLRAP1 LEPR LEPROT LHX8 LIN28A LMO4 LPAR3 LRP8 LRRC39 LRRC40 LRRC41 LRRC42 LRRC7 LRRC8B LRRC8C LRRC8D LRRIQ3 LSM10 LURAP1 MACF1 MACO1 MAGOH MAN1C1 MANEAL MAP3K6 MAP7D1 MARCKSL1 MAST2 MATN1 MCOLN2 MCOLN3 MEAF6 MECR MED18 MED8 MFSD2A MIER1 MIGA1 MKNK1 MMACHC MNMIP1 MOB3C MPL MROH7 MRPL37 MRPS15 MSH4 MTF1 MTF2 MTFR1L MUTYH MYCBP MYCL MYSM1 NASP NCDN NDC1 NDUFS5 NEGR1 NEXN NFIA NFYC NHSL3 NKAIN1 NR0B2 NRDC NSUN4 NT5C1A NUDC ODF2L OLFM3 OMA1 OPRD1 ORC1 OSBPL9 OSCP1 OXCT2 P3H1 PABPC4 PAFAH2 PALMD PAQR7 PARS2 PATJ PCSK9 PDE4B PDIK1L PDZK1IP1 PEF1 PGM1 PHACTR4 PHC2 PIGK PIGV PIK3R3 PKN2 PLK3 PLPP3 PLPPR4 PLPPR5 PODN POMGNT1 POU3F1 PPCS PPIE PPIH PPP1R8 PPT1 PRDX1 PRKAA2 PRKACB PRPF38A PSMB2 PTAFR PTBP2 PTCH2 PTGER3 PTGFR PTP4A2 PTPRF PTPRU PUM1 RAB3B RAB42 RABGGTB RAD54L RAVER2 RBBP4 RBMXL1 RCC1 RHBDL2 RHCE RHD RIMKLA RIMS3 RLF RNF11 RNF19B RNF220 ROR1 RPA2 RPAP2 RPE65 RPF1 RPL5 RPS6KA1 RPS8 RRAGC RSPO1 RSRP1 RTCA RUNX3 RWDD3 S100PBP S1PR1 SAMD13 SASS6 SCMH1 SCP2 SDC3 SELENON SERBP1 SERINC2 SESN2 SF3A3 SFN SFPQ SGIP1 SH3BGRL3 SH3GLB1 SHISAL2A SLC1A7 SLC2A1 SLC30A2 SLC30A7 SLC35A3 SLC35D1 SLC44A3 SLC44A5 SLC5A9 SLC6A9 SLC71A1 SLC9A1 SLFNL1 SMAP2 SMIM12 SMPDL3B SNIP1 SNRNP40 SNX7 SPATA6 SPOCD1 SRSF11 SRSF4 SSBP3 SSX2IP ST3GAL3 ST6GALNAC3 ST6GALNAC5 STIL STK40 STMN1 STX12 SVBP SYDE2 SYF2 SYNC SYTL1 SZT2 TACSTD2 TAF12 TAL1 TCEANC2 TEKT2 TENT5B TESK2 TEX38 TFAP2E TGFBR3 THEMIS2 THRAP3 TIE1 TINAGL1 TLCD4 TLCD4-RWDD3 TM2D1 TMCO2 TMED5 TMEM125 TMEM200B TMEM222 TMEM234 TMEM35B TMEM39B TMEM50A TMEM53 TMEM54 TMEM59 TMEM61 TMEM69 TNNI3K TOE1 TRAPPC3 TRIM62 TRIM63 TRIT1 TRMT13 TRNAU1AP TRNP1 TSLIG1 TSPAN1 TSSK3 TTC22 TTC39A TTC4 TTLL7 TUT4 TXLNA TXNDC12 TYW3 UBE2U UBXN11 UQCRH UROD USP1 USP24 USP33 UTP11 VCAM1 WASF2 WDTC1 WLS XKR8 YARS1 YBX1 YIPF1 YRDC YTHDF2 ZBTB8A ZBTB8B ZC3H12A ZCCHC17 ZDHHC18 ZFP69 ZFP69B ZFYVE9 ZMPSTE24 ZMYM1 ZMYM4 ZMYM6 ZMYND12 ZNF326 ZNF362 ZNF593 ZNF644 ZNF683 ZNF684 ZNF691 ZNHIT6 ZRANB2 ZSCAN20 ZSWIM5 ZYG11A ZYG11B ZZZ3
